Paper: PMC5582119
Source: Rummagene, which extracts columns of genes from supplementary tables. Genes are given as human symbols even where the study used another organism, and not in the table's order.

Column: rsif20170233.nxml--abbreviation_name_length
Genes (11): ACTB, ALPL, BGLAP, COL1A1, COL2A1, FABP4, GNL3, PPARG, RUNX2, SOX2, SOX9
